Paper: PMC10240668
Source: Rummagene, which extracts columns of genes from supplementary tables. Genes are given as human symbols even where the study used another organism, and not in the table's order.

Column: jcav14p1381s1.pdf-0-Protein
Caption: Supplementary figure and table  Click here for additional data file
Genes (5): CCND1, HCFC1, CDK6, CDK4, PCNA
